Paper: PMC8444616
Gene lists read by software from the paper's tables and supplementary files (Rummagene). Names were converted to human gene symbols, whatever the organism studied; row order is not kept.

Column: 12885_2021_Article_8745.nxml--Gen
Caption: SNPs were selected based on: (**1**)  Brief description of the SNPs analyzed in this studyGSTP1ERCC2TP53UMPSSHMT1MTHFRABCC2ERCC1DPYD
Genes (9): ABCC2, DPYD, ERCC1, ERCC2, GSTP1, MTHFR, SHMT1, TP53, UMPS
